Paper: PMC6315448
Source: Rummagene, which extracts columns of genes from supplementary tables. Genes are given as human symbols even where the study used another organism, and not in the table's order.

Column: biology-07-00047.nxml--Kinases
Caption: damage sensors are among the main kinases that drive the expression of upregulated genes (**Table 1**)  X2K analysis of upregulated genes in acromegaly zebrafish modelThe main eight kinases regulate Upregulated genes in Acromegaly brainHIPK2MAPK14PRKDCATRTAF1CSNK2A1CHEK2CDK2The main eight kinases regulate Upregulated genes in Acromegaly liverMAPK1GSK3BCHUKATMCSNK2A2AKT1The main eight kinases regulate Upregulated genes in Acromegaly KidneyMAPK8The main eight kinases regulate Upregulated genes in Acromegaly larvaeMAPK3PRKCD
Genes (17): AKT1, ATM, ATR, CDK2, CHEK2, CHUK, CSNK2A1, CSNK2A2, GSK3B, HIPK2, MAPK1, MAPK14, MAPK3, MAPK8, PRKCD, PRKDC, TAF1
